Paper: PMC6168274 (part 2 of 3)
Source: Rummagene, which extracts columns of genes from supplementary tables. Genes are given as human symbols even where the study used another organism, and not in the table's order.

Column: JCB_201711002_DataS3.xlsx-All_hits-Gene_names
Caption: Dataset 3 (Excel file)
Genes (2463): AACS, AAGAB, AAK1, AAMDC, AARS1, ABCD3, ABCE1, ABCF1, ABCF2, ABCF3, ABHD10, ABHD12, ABHD14B, ABI1, ABR, ABRACL, ACAA1, ACAA2, ACACA, ACAD9, ACADM, ACADVL, ACAP2, ACAT1, ACAT2, ACBD3, ACIN1, ACLY, ACO2, ACOT13, ACOT7, ACOT9, ACOX1, ACP1, ACP2, ACSF2, ACSL1, ACSL3, ACSL4, ACSS2, ACTB, ACTG1, ACTN1, ACTN4, ACTR10, ACTR1A, ACTR1B, ACTR2, ACTR3, ADAM9, ADAMTS1, ADAR, ADD1, ADH5, ADI1, ADK, ADPGK, ADPRS, ADSL, ADSS2, AFG2A, AFG3L2, AGFG1, AGK, AGL, AGPS, AHCY, AHNAK, AHSA1, AIDA, AIFM1, AIFM2, AIMP1, AIMP2, AIP, AK1, AK2, AK3, AK5, AKAP12, AKR1A1, AKR1B1, AKR7A2, AKT1, ALAD, ALCAM, ALDH16A1, ALDH18A1, ALDH1A1, ALDH1B1, ALDH1L2, ALDH2, ALDH4A1, ALDH7A1, ALDH9A1, ALDOA, ALDOC, ALG2, ALG5, ALYREF, AMDHD2, ANKFY1, ANKRD13A, ANLN, ANO10, ANO6, ANP32A, ANP32B, ANP32E, ANPEP, ANXA1, ANXA11, ANXA3, ANXA4, ANXA5, ANXA6, ANXA7, AP1B1, AP1G1, AP1M1, AP2A1, AP2A2, AP2B1, AP2M1, AP3B1, AP3D1, AP3M1, AP3S1, APBA1, APBB1IP, APEH, APEX1, API5, APLP2, APMAP, APP, APPL2, APRT, ARAP1, ARCN1, ARF4, ARF6, ARFGAP1, ARFGAP2, ARFGAP3, ARFGEF1, ARFIP1, ARHGAP1, ARHGAP17, ARHGAP18, ARHGDIA, ARHGEF1, ARHGEF17, ARHGEF7, ARL1, ARL2, ARL3, ARL6IP1, ARL6IP5, ARL8A, ARL8B, ARMC10, ARMC6, ARMC9, ARMCX1, ARMCX3, ARPC1A, ARPC1B, ARPC2, ARPC3, ARPC5, ASAH1, ASAP1, ASCC2, ASCC3, ASL, ASNS, ASPH, ASS1, ATAD1, ATAD3A, ATG3, ATG7, ATIC, ATL3, ATP13A1, ATP1A1, ATP1B3, ATP2A2, ATP2B1, ATP2B4, ATP2C1, ATP5F1A, ATP5F1B, ATP5F1C, ATP5F1D, ATP5ME, ATP5MG, ATP5MK, ATP5PB, ATP5PD, ATP5PO, ATP6AP1, ATP6AP2, ATP6V0A1, ATP6V0D1, ATP6V1A, ATP6V1B2, ATP6V1C1, ATP6V1D, ATP6V1E1, ATP6V1F, ATP6V1H, ATRIP, ATXN10, ATXN2L, AUP1, BABAM1, BAG2, BAG3, BAG6, BANF1, BAX, BCAP29, BCAP31, BCAR1, BCAT1, BCCIP, BCL2L13, BCLAF1, BDH2, BICD2, BIN1, BLM, BLMH, BLVRA, BLVRB, BMPR2, BOLA2, BPGM, BPNT1, BPNT2, BRIX1, BSG, BTF3, BTF3L4, BUB3, BZW1, BZW2, C11orf68, C1GALT1C1, C1QBP, C1orf198, CAB39, CACYBP, CAD, CALD1, CALR, CALU, CAMK2D, CAND1, CANX, CAP1, CAP2, CAPG, CAPN1, CAPN2, CAPNS1, CAPRIN1, CAPZA1, CAPZA2, CAPZB, CARM1, CARS1, CARS2, CASK, CASP4, CASP6, CAST, CAT, CAV1, CAVIN1, CAVIN3, CBR1, CBR3, CBS, CBX1, CBX3, CBX5, CCAR1, CCAR2, CCDC22, CCDC25, CCDC47, CCDC6, CCDC88A, CCDC93, CCN1, CCN2, CCND1, CCT2, CCT3, CCT4, CCT5, CCT6A, CCT7, CCT8, CD109, CD151, CD248, CD276, CD2AP, CD44, CD47, CD55, CD59, CD63, CD81, CD9, CD99, CDC37, CDC42, CDC42BPB, CDC50A, CDC5L, CDH11, CDH2, CDIPT, CDK2, CDK4, CDK5, CDK5RAP3, CDKN2AIP, CDV3, CEBPZ, CEMIP2, CENPF, CEP170, CERS2, CERT1, CFL1, CFL2, CHCHD3, CHD4, CHID1, CHMP2A, CHMP3, CHMP4B, CHMP7, CHORDC1, CIAO1, CIAPIN1, CIRBP, CISD2, CKAP4, CKAP5, CKB, CLASP1, CLCC1, CLCN7, CLIC1, CLIC4, CLINT1, CLIP1, CLIP2, CLPB, CLPP, CLPTM1, CLPTM1L, CLPX, CLTA, CLTB, CLTC, CLTCL1, CLUH, CMBL, CMPK1, CNDP2, CNN1, CNN2, CNN3, CNOT1, CNOT12, CNP, CNPY2, CNPY3, CNRIP1, CNTNAP1, COBLL1, COG7, COL12A1, COL1A1, COL1A2, COL4A1, COL4A2, COL6A1, COL6A2, COL6A3, COLGALT1, COMMD1, COMMD4, COMMD7, COMMD9, COMT, COPA, COPB1, COPB2, COPE, COPG1, COPG2, COPS2, COPS3, COPS4, COPS5, COPS6, COPS7A, COPS8, COPZ1, COPZ2, CORO1B, CORO1C, CORO7, COTL1, COX4I1, COX5B, COXFA4, CPD, CPNE1, CPNE3, CPNE7, CPOX, CPPED1, CPSF6, CPSF7, CPT1A, CPT2, CRABP2, CRAT, CRELD2, CRK, CRKL, CRTAP, CRYAB, CRYZ, CS, CSDE1, CSE1L, CSK, CSNK1A1, CSNK2A2, CSPG4, CSRP1, CSRP2, CSTB, CTBP1, CTBP2, CTHRC1, CTNNA1, CTNNA2, CTNNB1, CTNND1, CTPS1, CTSA, CTSB, CTSD, CTSK, CTSZ, CTTN, CTTNBP2NL, CUL1, CUL2, CUL3, CUL4A, CUL4B, CUL5, CYB5B, CYB5R1, CYB5R2, CYB5R3, CYBRD1, CYCS, CYFIP1, CYP20A1, CYP51A1, CZIB, DAB2, DAG1, DAP3, DBI, DBN1, DBNL, DCK, DCPH1, DCPS, DCTD, DCTN2, DCTN3, DCTN4, DCUN1D1, DDAH1, DDAH2, DDB1, DDOST, DDR2, DDX1, DDX17, DDX18, DDX19A, DDX21, DDX23, DDX24, DDX27, DDX39B, DDX3X, DDX42, DDX46, DDX47, DDX5, DDX54, DDX6, DECR1, DEGS1, DEK, DENR, DERA, DGKA, DHCR24, DHCR7, DHRS1, DHRS4, DHRS7, DHRSX, DHX15, DHX29, DHX30, DHX9, DIABLO, DIAPH1, DIMT1, DIS3, DKC1, DLAT, DLD, DLG1, DLGAP4, DLST, DNAJA1, DNAJA2, DNAJB1, DNAJB11, DNAJB12, DNAJB2, DNAJB4, DNAJC10, DNAJC11, DNAJC13, DNAJC3, DNAJC5, DNAJC7, DNAJC8, DNASE1L1, DNM1L, DNM2, DNMBP, DNMT1, DNPEP, DNPH1, DOCK1, DOCK10, DOCK5, DOCK7, DOHH, DPCD, DPM1, DPP3, DPP4, DPP7, DPP9, DPYSL2, DPYSL3, DRG1, DRG2, DSP, DST, DSTN, DTYMK, DUSP3, DUT, DYNC1H1, DYNC1I2, DYNC1LI1, DYNC1LI2, DYNLL1, DYNLRB1, DYNLT1, DYNLT3, EBF2, EBNA1BP2, EBP, ECE1, ECH1, ECHDC1, ECHS1, ECI2, ECM1, EDC3, EDC4, EEA1, EEF1B2, EEF1D, EEF1G, EEF2, EFHD2, EFTUD2, EGFR, EHBP1, EHD1, EHD2, EHD3, EHD4, EIF1AY, EIF2A, EIF2AK2, EIF2AK4, EIF2B1, EIF2B2, EIF2B3, EIF2B4, EIF2B5, EIF2S1, EIF2S2, EIF3A, EIF3B, EIF3D, EIF3E, EIF3F, EIF3G, EIF3I, EIF3J, EIF3K, EIF3L, EIF3M, EIF4A1, EIF4A2, EIF4A3, EIF4E, EIF4G1, EIF4G2, EIF4G3, EIF4H, EIF5, EIF5B, EIF6, ELAVL1, ELMO2, ELOB, ELOC, ELP1, EMC1, EMC2, EMC7, EMC8, EMD, EMG1, EMILIN1, EML2, EML4, EMP3, ENAH, ENG, ENO1, ENO2, ENOPH1, EPB41L2, EPB41L3, EPG5, EPHA2, EPHX1, EPRS1, EPS15, EPS15L1, EPS8, EPS8L2, ERAP1, ERBIN, ERC1, ERGIC1, ERGIC2, ERGIC3, ERH, ERLEC1, ERLIN1, ERLIN2, ERO1A, ERP29, ERP44, ESD, ESYT1, ESYT2, ETF1, ETFA, ETFB, ETFDH, ETHE1, EWSR1, EXOC1, EXOC2, EXOC4, EXOC5, EXOC6B, EXOC7, EXOC8, EXOSC2, EZR, FABP3, FABP5, FADS2, FAF1, FAF2, FAH, FAHD1, FAM114A2, FAM120A, FAM177A1, FAM3C, FAM50A, FAM91A1, FAP, FAR1, FARP1, FARSA, FARSB, FAS, FASN, FASTKD4, FAU, FBL, FBLIM1, FBLN2, FBLN5, FDFT1, FDPS, FDXR, FEN1, FERMT2, FGA, FGB, FGD4, FGG, FH, FHIP2A, FHL1, FHL2, FHL3, FHOD1, FIS1, FKBP10, FKBP11, FKBP14, FKBP15, FKBP1A, FKBP2, FKBP3, FKBP4, FKBP8, FKBP9, FLII, FLNA, FLNB, FLNC, FLOT1, FLOT2, FN1, FNDC3A, FNDC3B, FNTA, FSCN1, FSTL1, FTH1, FTL, FTSJ3, FUBP1, FUBP3, FUS, FXR1, FXR2, FYCO1, G3BP1, G3BP2, G6PD, GAA, GABARAPL2, GALE, GALK1, GALNT2, GALNT5, GALNT6, GANAB, GAPDH, GART, GAS6, GATD3, GBA1, GBE1, GBF1, GBP1, GCAT, GCLM, GCN1, GDF15, GDI1, GDI2, GET3, GET4, GFM1, GFPT1, GFUS, GGA1, GGCT, GGH, GIGYF2, GIPC1, GJA1, GLB1, GLG1, GLO1, GLOD4, GLRX3, GLS, GLTP, GM2A, GMDS, GMFB, GMPPA, GMPPB, GMPR2, GMPS, GNA11, GNA13, GNAI2, GNAI3, GNAO1, GNAQ, GNAS, GNB1, GNB2, GNB4, GNE, GNL1, GNL2, GNL3, GNPDA1, GNS, GOLGA2, GOLGA3, GOLGA4, GOLGA5, GOLGB1, GOLIM4, GOLM2, GOLPH3, GOLT1B, GOPC, GORASP2, GOT1, GOT2, GPAA1, GPC4, GPD2, GPI, GPS1, GPX1, GPX4, GPX8, GRAMD2B, GRB2, GREM1, GRHPR, GRPEL1, GRWD1, GSDMD, GSDME, GSK3A, GSK3B, GSN, GSPT1, GSPT2, GSR, GSS, GSTK1, GSTM2, GSTM3, GSTO1, GSTP1, GSTT1, GTF2F2, GTF2I, GTPBP4, GUK1, GYS1, H1-0, H1-10, H1-2, H1-5, H4C1, HACD3, HACL2, HADH, HADHA, HADHB, HAGH, HARS1, HAT1, HAUS4, HBS1L, HCCS, HCFC1, HDAC1, HDGF, HDGFL2, HDGFL3, HDLBP, HEATR1, HEBP1, HEBP2, HECTD1, HEMK2, HERC4, HEXA, HEXB, HGS, HIBADH, HIBCH, HIF1AN, HINT1, HIP1, HK1, HK2, HLA-A, HLA-B, HLA-C, HM13, HMGB1, HMGB2, HMGB3, HMGCL, HMGCS1, HMOX1, HMOX2, HNRNPA0, HNRNPA2B1, HNRNPA3, HNRNPAB, HNRNPD, HNRNPDL, HNRNPF, HNRNPH1, HNRNPH3, HNRNPK, HNRNPL, HNRNPM, HNRNPU, HNRNPUL1, HOMER3, HOOK3, HP1BP3, HPRT1, HRAS, HSD17B10, HSD17B12, HSD17B4, HSDL2, HSP90AA1, HSP90AB1, HSP90B1, HSPA13, HSPA1A, HSPA2, HSPA4, HSPA5, HSPA8, HSPA9, HSPB1, HSPB6, HSPB8, HSPBP1, HSPD1, HSPE1, HSPG2, HSPH1, HTATIP2, HUWE1, HYI, HYOU1, IAH1, IARS1, IARS2, ICAM1, IDE, IDH1, IDH2, IDH3A, IDH3B, IDH3G, IDI1, IER3IP1, IFI16, IFIT5, IFT25, IFT27, IGBP1, IGF2BP1, IGF2BP2, IGF2BP3, IGF2R, IGFBP5, IGFBP7, IKBIP, IKBKB, IKBKG, ILF2, ILF3, ILK, IMMT, IMPA1, IMPDH1, IMPDH2, INA, INF2, INPP4B, INPPL1, IPO11, IPO4, IPO5, IPO7, IPO9, IQGAP1, IQGAP3, IREB2, ISG15, ISOC1, IST1, ITGA2, ITGA3, ITGA4, ITGA5, ITGA6, ITGAV, ITGB1, ITGB5, ITGB6, ITPA, ITPR3, ITPRID2, ITSN1, IVD, KANK2, KARS1, KATNAL2, KCMF1, KDSR, KHDRBS1, KHSRP, KIF1C, KIF5B, KIFBP, KLC1, KPNA1, KPNA2, KPNA3, KPNA4, KPNA6, KPNB1, KRT18, KRTCAP2, KTN1, KYAT3, L1CAM, L3HYPDH, LACTB, LACTB2, LAMB1, LAMB2, LAMC1, LAMP1, LAMP2, LAMTOR1, LAP3, LARP1, LARP4, LARP4B, LARP7, LARS1, LASP1, LDHA, LDHB, LDLR, LEMD2, LEMD3, LETM1, LGALS1, LGALS3, LIMA1, LIMCH1, LIMS1, LIPA, LMAN1, LMAN2, LMAN2L, LMCD1, LMF2, LMNA, LMNB1, LMNB2, LMO7, LMOD1, LNPEP, LONP1, LOX, LOXL2, LPCAT1, LPCAT2, LPP, LPXN, LRP1, LRP10, LRPAP1, LRPPRC, LRRC40, LRRC47, LRRC57, LRRC59, LRRFIP1, LRRFIP2, LRSAM1, LSM12, LSM2, LSS, LTA4H, LUC7L2, LUC7L3, LUZP1, LXN, LYAR, LYN, LZTFL1, MACF1, MACROH2A1, MAGED1, MAGED2, MAN1B1, MAN2A1, MANF, MAP1A, MAP1B, MAP1S, MAP2K1, MAP2K2, MAP2K3, MAP2K4, MAP4, MAP4K5, MAP7D1, MAPK1, MAPK14, MAPK15, MAPK3, MAPRE1, MARCKS, MAT2A, MAT2B, MATR3, MAVS, MBOAT7, MCM2, MCM3, MCM4, MCM5, MCM6, MCM7, MCTS1, MCU, MDH1, MDH2, MDN1, ME1, ME2, MEAK7, MEMO1, MESD, METAP1, METAP2, MFGE8, MGAT1, MGST1, MGST3, MIA3, MICAL1, MICAL2, MIF, MINPP1, MKI67, MLEC, MME, MMP1, MMP14, MMP2, MMP3, MMS19, MOB4, MOGS, MON2, MOSPD2, MOV10, MOXD1, MPDU1, MPI, MPRIP, MPST, MPZL1, MRC2, MRE11, MRI1, MRPL1, MRPL15, MRPL22, MRPL3, MRPL44, MRPL45, MRPL58, MRPL9, MRPS10, MRPS15, MRPS22, MRPS27, MRPS35, MRPS5, MRPS7, MRTO4, MSH2, MSMO1, MSN, MSRA, MT-ATP6, MT-CO3, MTAP, MTCH1, MTCH2, MTDH, MTHFD1, MTHFD1L, MTMR6, MTPN, MTREX, MTX2, MVD, MVK, MVP, MXRA8, MYBBP1A, MYD88, MYDGF, MYG1, MYH10, MYH14, MYH9, MYL6, MYLK, MYO18A, MYO1B, MYO1C, MYO1D, MYO1E, MYO5A, MYO6, MYO9B, MYOF, NAA10, NAA15, NAA25, NAA50, NACA, NAE1, NAGK, NAMPT, NANS, NAP1L1, NAPA, NAPG, NARS1, NASP, NAT10, NAXE, NBR1, NCBP1, NCDN, NCEH1, NCKAP1, NCLN, NCS1, NCSTN, NDC80, NDFIP1, NDRG3, NDUFA10, NDUFA11, NDUFA8, NDUFA9, NDUFAF2, NDUFAF3, NDUFAF4, NDUFB10, NDUFB3, NDUFB5, NDUFB7, NDUFB9, NDUFS1, NDUFS2, NDUFS3, NDUFS5, NDUFV1, NDUFV2, NEB, NECAP1, NECAP2, NEK7, NEK9, NELFB, NEMF, NES, NEXN, NFASC, NFKB2, NFS1, NFU1, NHERF1, NHLRC2, NHP2, NIBAN1, NIBAN2, NIF3L1, NIFK, NIP7, NIPSNAP3A, NIT1, NIT2, NLN, NMD3, NME1, NMT1, NNMT, NNT, NOC2L, NOC3L, NOL6, NOLC1, NONO, NOP2, NOP56, NOP58, NOTCH2, NPC1, NPC2, NPEPL1, NPEPPS, NPLOC4, NPM1, NQO1, NQO2, NRBP1, NRDC, NRP1, NSDHL, NSF, NSFL1C, NSUN2, NT5C2, NT5DC1, NT5DC2, NT5DC3, NT5E, NTMT1, NTPCR, NUBP2, NUCB1, NUCB2, NUCLEOLIN, NUDC, NUDCD1, NUDCD2, NUDCD3, NUDT21, NUDT4, NUDT5, NUDT9, NUFIP2, NUMA1, NUP107, NUP133, NUP153, NUP155, NUP160, NUP205, NUP214, NUP43, NUP50, NUP54, NUP58, NUP62, NUP85, NUP88, NUP93, NUP98, NUTF2, NXN, OAT, OCIAD1, OCIAD2, OCRL, OGA, OGDH, OGT, OLA1, OPA1, OPTN, OSBP, OSBPL3, OSBPL8, OSTC, OSTF1, OTUB1, OXA1L, OXCT1, OXSR1, P3H1, P3H3, P4HA1, P4HA2, P4HB, PA2G4, PABPC1, PABPC4, PACS1, PACSIN2, PAFAH1B1, PAICS, PAIP1, PAK2, PALLD, PALM2AKAP2, PAPSS1, PAPSS2, PARK7, PARP1, PARP4, PARVA, PAWR, PBDC1, PBXIP1, PCBD1, PCBP1, PCBP2, PCDHGB7, PCID2, PCK2, PCMT1, PCNA, PCNP, PCYOX1, PCYT1A, PCYT2, PDCD10, PDCD11, PDCD4, PDCD5, PDCD6, PDCD6IP, PDCL3, PDE12, PDGFRB, PDHA1, PDHB, PDIA3, PDIA4, PDIA5, PDIA6, PDLIM1, PDLIM2, PDLIM4, PDLIM5, PDLIM7, PDXDC1, PEA15, PEBP1, PEF1, PELP1, PEPD, PES1, PEX11B, PEX14, PFAS, PFDN1, PFDN5, PFKL, PFKM, PFKP, PFN1, PGAM5, PGD, PGK1, PGLS, PGM1, PGM2, PGM3, PGM5, PGP, PGRMC1, PGRMC2, PHB1, PHB2, PHGDH, PHLDB1, PHLDB2, PHPT1, PI4K2A, PICALM, PIGK, PIGN, PIGS, PIGT, PIP4K2A, PIP4K2C, PITHD1, PITPNA, PITPNB, PITRM1, PKM, PKN1, PKN2, PLA2G15, PLAA, PLAUR, PLBD2, PLCB3, PLCD1, PLCG1, PLEC, PLEKHO2, PLIN2, PLIN3, PLOD1, PLOD2, PLOD3, PLPBP, PLS3, PLXNB2, PML, PMM1, PMM2, PMPCA, PMPCB, PMVK, PNKD, PNN, PNP, PNPO, POFUT1, POFUT2, POGLUT3, POLDIP2, POLR2A, POLR2B, POLR2C, POLR2E, POLR2G, PON2, POP1, POR, PPA1, PPA2, PPCS, PPFIA1, PPFIBP1, PPIA, PPIB, PPIC, PPID, PPIF, PPIH, PPM1A, PPM1F, PPM1G, PPME1, PPP1CA, PPP1CB, PPP1R12A, PPP1R12C, PPP1R13L, PPP1R18, PPP1R7, PPP2CA, PPP2R1A, PPP2R2A, PPP2R5D, PPP2R5E, PPP4C, PPP4R1, PPP5C, PPP6C, PPP6R1, PRDX1, PRDX2, PRDX3, PRDX4, PRDX5, PRDX6, PREP, PRKAA1, PRKACB, PRKAG1, PRKAR1A, PRKAR2A, PRKCA, PRKCSH, PRKDC, PRKG1, PRKRA, PRMT1, PRMT5, PROSER3, PRPF19, PRPF40A, PRPF8, PRPS1, PRPSAP1, PRPSAP2, PRRC1, PRRC2A, PRRC2C, PRSS23, PSAP, PSAT1, PSMA1, PSMA2, PSMA3, PSMA4, PSMA5, PSMA6, PSMB1, PSMB2, PSMB3, PSMB4, PSMB5, PSMB7, PSMC1, PSMC2, PSMC3, PSMC4, PSMC5, PSMC6, PSMD1, PSMD11, PSMD12, PSMD13, PSMD14, PSMD2, PSMD3, PSMD4, PSMD5, PSMD6, PSMD7, PSMD8, PSMD9, PSME1, PSME2, PSME3, PSMF1, PSMG1, PSPC1, PTBP1, PTCD3, PTGES2, PTGES3, PTGR1, PTGS1, PTK7, PTMA, PTMS, PTPN1, PTPN11, PTPN12, PTPN23, PTRH2, PTTG1IP, PUF60, PUM1, PUM3, PURA, PURB, PUS1, PVR, PWP1, PWWP2A, PXDN, PXN, PYCR1, PYCR2, PYCR3, PYGB, PYGL, QDPR, QKI, QNG1, QPCTL, QPRT, RAB10, RAB11FIP5, RAB14, RAB18, RAB1A, RAB21, RAB22A, RAB23, RAB24, RAB29, RAB32, RAB34, RAB35, RAB3A, RAB3B, RAB3D, RAB3GAP1, RAB3GAP2, RAB43, RAB5B, RAB5C, RAB7A, RAB8A, RAB9A, RABEP1, RABGAP1, RABGGTA, RABGGTB, RABL3, RACK1, RAD23B, RAD50, RAE1, RAI14, RALA, RALB, RALY, RAN, RANBP1, RANBP2, RANGAP1, RAP1A, RAP1B, RAP1GDS1, RAP2B, RARS1, RARS2, RASAL2, RAVER1, RBBP4, RBBP7, RBM12, RBM14, RBM25, RBM28, RBM34, RBM39, RBM8A, RBMS1, RBMS2, RCC1, RCC2, RCN1, RCN2, RDH11, RDX, RECK, RECQL, REEP5, RER1, RETSAT, REXO2, RFC2, RFTN1, RHEB, RHOA, RHOB, RHOC, RHOG, RHOT2, RIC8A, RIDA, RIPK1, RIPOR1, RLIG1, RMDN1, RMDN3, RND3, RNF149, RNH1, RNPEP, RNPS1, RO60, ROCK1, ROCK2, RP2, RPA1, RPL10, RPL10A, RPL11, RPL12, RPL13, RPL13A, RPL14, RPL15, RPL17, RPL18, RPL18A, RPL21, RPL23, RPL23A, RPL24, RPL27, RPL27A, RPL28, RPL29, RPL3, RPL30, RPL32, RPL34, RPL35A, RPL36, RPL37A, RPL38, RPL4, RPL5, RPL6, RPL7, RPL7A, RPL7L1, RPL8, RPL9, RPLP1, RPLP2, RPN1, RPN2, RPP30, RPP38, RPRD1A, RPS10, RPS11, RPS12, RPS13, RPS14, RPS15, RPS16, RPS18, RPS19, RPS2, RPS20, RPS23, RPS24, RPS25, RPS27, RPS27L, RPS3, RPS3A, RPS4X, RPS4Y1, RPS5, RPS6, RPS6KA3, RPS7, RPS8, RPS9, RRAS, RRAS2, RRBP1, RRM1, RRM2, RRP12, RRP7A, RRP9, RRS1, RSL1D1, RSU1, RTCA, RTCB, RTF1, RTF2, RTN4, RTRAF, RUFY1, RUVBL1, RUVBL2, RWDD1, S100A10, S100A11, S100A13, S100A4, S100A8, SACM1L, SAE1, SAFB, SAMD4B, SAMM50, SAR1A, SART1, SART3, SASS6, SBDS, SCAMP1, SCARB1, SCARB2, SCCPDH, SCFD1, SCFD2, SCIN, SCO2, SCP2, SCRIB, SCRN1, SCRN2, SCYL1, SCYL2, SDCBP, SDF2, SDF2L1, SDF4, SDHA, SDHB, SEC13, SEC16A, SEC22B, SEC23A, SEC23B, SEC23IP, SEC24A, SEC24B, SEC24C, SEC24D, SEC31A, SEC61A1, SEC62, SEC63, SEH1L, SEL1L, SEMA7A, SEPHS1, SERBP1, SERINC1, SERPINB1, SERPINB6, SERPINB8, SERPINE1, SERPINE2, SERPINH1, SET, SETD3, SF1, SF3A1, SF3A2, SF3A3, SF3B1, SF3B2, SF3B3, SFN, SFPQ, SFXN1, SFXN3, SGCD, SGPL1, SGTA, SH2D4A, SH3BGRL, SH3BP4, SH3GL1, SH3GLB1, SH3GLB2, SH3KBP1, SH3PXD2A, SH3PXD2B, SHC1, SHMT2, SIL1, SIRT2, SKIC2, SKP1, SLAIN2, SLC12A2, SLC12A4, SLC16A1, SLC16A2, SLC16A3, SLC17A5, SLC1A5, SLC20A2, SLC25A1, SLC25A11, SLC25A12, SLC25A13, SLC25A20, SLC25A24, SLC25A3, SLC25A5, SLC25A6, SLC30A1, SLC33A1, SLC35B2, SLC38A1, SLC38A2, SLC3A2, SLC49A4, SLC75A1, SLC9A1, SLFN5, SLK, SLTM, SMARCA1, SMARCA5, SMARCC2, SMC1A, SMC2, SMC3, SMC4, SMN1, SMS, SMTN, SNAP23, SND1, SNRNP200, SNRNP40, SNRNP70, SNRPA, SNRPA1, SNRPB2, SNRPD1, SNRPD2, SNTB2, SNU13, SNX1, SNX17, SNX18, SNX2, SNX3, SNX4, SNX5, SNX6, SNX8, SNX9, SOAT1, SOD1, SOD2, SOWAHC, SPAG9, SPARC, SPART, SPATS2L, SPCS1, SPCS2, SPCS3, SPECC1L, SPG21, SPPL2A, SPR, SPRYD4, SPRYD7, SPTAN1, SPTBN1, SPTLC1, SPTLC2, SQOR, SQSTM1, SRC, SRGAP1, SRI, SRM, SRP14, SRP19, SRP54, SRP68, SRP72, SRPK1, SRPK2, SRPRA, SRPRB, SRR, SRRM1, SRRM2, SRRT, SRSF1, SRSF7, SRSF9, SSB, SSBP1, SSR1, SSR4, SSRP1, SSU72, STAM, STAM2, STAT1, STAT2, STAT3, STAT6, STAU1, STIM1, STING1, STIP1, STK10, STK24, STK3, STK38, STK39, STMN1, STOM, STOML2, STRAP, STRN, STRN3, STT3A, STT3B, STUB1, STX12, STX3, STX4, STX5, STX7, STXBP1, STXBP3, STXBP5, SUB1, SUCLA2, SUCLG1, SUCLG2, SUGT1, SUMF2, SUMO1, SUN2, SUPT16H, SUPT5H, SWAP70, SYAP1, SYMPK, SYNC, SYNCRIP, SYNE1, SYNPO2, SYPL1, TAGLN, TAGLN2, TALDO1, TAOK3, TARDBP, TARS1, TARS3, TAX1BP3, TBC1D10A, TBC1D13, TBC1D2, TBC1D23, TBCA, TBCD, TBCE, TBK1, TBL2, TCEA1, TCF25, TCIRG1, TCP1, TECR, TES, TEX10, TEX264, TFG, TFPI2, TFRC, TGFB1I1, TGM2, TGOLN2, THBS1, THOP1, THRAP3, THUMPD1, THY1, TIAL1, TIGAR, TIMM44, TIMM50, TIMP1, TIMP3, TIPRL, TJP1, TJP2, TKFC, TKT, TLN1, TLN2, TM9SF2, TM9SF3, TM9SF4, TMED10, TMED2, TMED3, TMED5, TMED7, TMED9, TMEM106B, TMEM126A, TMEM165, TMEM192, TMEM214, TMEM263, TMEM33, TMEM43, TMEM59, TMF1, TMOD3, TMPO, TMX1, TMX2, TMX3, TNC, TNFRSF10B, TNPO1, TNPO2, TNPO3, TNS1, TNS3, TOLLIP, TOM1, TOM1L2, TOMM22, TOMM34, TOMM40, TOMM70, TOP1, TOP2A, TOP2B, TOR1A, TOR1AIP1, TOR1AIP2, TOR1B, TP53BP2, TP53I3, TPBG, TPD52L2, TPI1, TPM1, TPM2, TPM3, TPM4, TPMT, TPP1, TPP2, TPR, TPRG1L, TPT1, TRA2B, TRAM1, TRAM2, TRAP1, TRAPPC2L, TRAPPC3, TRAPPC4, TRAPPC5, TRIM25, TRIM28, TRIM3, TRIM32, TRIM4, TRIO, TRIP12, TRIP13, TRIP6, TRMT10C, TRNT1, TSFM, TSG101, TSLIG3A, TSLIG3B, TSN, TSPAN4, TSPAN6, TSPO, TSR1, TST, TTC1, TTLL12, TTN, TUBA1B, TUBA1C, TUBA4A, TUBB, TUBB2A, TUBB3, TUBB4B, TUBB6, TUBB8, TUFM, TWF1, TWF2, TXLNA, TXN, TXNDC12, TXNDC17, TXNDC5, TXNDC9, TXNL1, TXNRD1, U2AF2, U2SURP, UACA, UAP1, UAP1L1, UBA1, UBA2, UBA3, UBA5, UBA6, UBAP2, UBAP2L, UBE2H, UBE2I, UBE2K, UBE2L3, UBE2M, UBE2O, UBE2Z, UBE3C, UBE4A, UBFD1, UBL7, UBLCP1, UBQLN2, UBR4, UBXN4, UBXN6, UCHL1, UCHL3, UCHL5, UFD1, UFL1, UGDH, UGGT1, UGP2, UMPS, UNC45A, UPF1, UQCRC1, UQCRC2, UROS, USE1, USO1, USP10, USP14, USP15, USP24, USP39, USP47, USP5, USP7, USP9X, UTP14A, UTRN, UXT, VAC14, VAMP7, VAPA, VAPB, VARS1, VASN, VASP, VAT1, VBP1, VCL, VCP, VCPIP1, VDAC1, VDAC2, VDAC3, VIM, VKORC1L1, VPS11, VPS13C, VPS16, VPS18, VPS25, VPS26A, VPS26C, VPS29, VPS33A, VPS35, VPS35L, VPS37A, VPS39, VPS45, VPS4A, VPS4B, VPS53, VTA1, VTI1B, WARS1, WASF2, WASHC3, WASHC4, WASHC5, WASL, WBP2, WDFY1, WDR1, WDR11, WDR12, WDR18, WDR19, WDR43, WDR44, WDR77, WNT5A, WNT5B, XPNPEP1, XPO1, XPO7, XPOT, XRCC5, XRCC6, XRN2, YARS1, YBX1, YBX3, YIF1A, YKT6, YLPM1, YME1L1, YTHDF2, YTHDF3, YWHAB, YWHAE, YWHAG, YWHAH, YWHAQ, YWHAZ, ZC3H15, ZC3H7B, ZC3HAV1, ZC3HAV1L, ZFR, ZMPSTE24, ZNF207, ZNF326, ZNF440, ZNF462, ZNF598, ZNF638, ZPR1, ZRANB2, ZW10, ZYX
